Paper: PMC8435279
Gene lists read by software from the paper's tables and supplementary files (Rummagene). Names were converted to human gene symbols, whatever the organism studied; row order is not kept.

Column: HEP4-5-1571-s001.docx-1-Gene
Caption: available transcriptomic profiles and/or clinical information from HBV‐related HCC or liver fibrosis (Supporting Table **S1**)  Supplementary Material  Click here for additional data file
Genes (80): ABI3BP, ADAMTS13, ADAMTSL2, ANGPTL1, ANGPTL6, ANXA10, ASPN, BGN, BMPER, CCBE1, CCL14, CCL19, CCL2, CCL20, CCN1, CD109, CLEC1B, CLEC4G, CLEC4M, COL15A1, COL4A1, COLEC10, COLEC11, CRHBP, CRIPTO, CTHRC1, CXCL12, CXCL14, CXCL2, CXCL6, DCN, DPT, ECM1, ESM1, F9, FBLN5, FCN2, FCN3, FGF13, FREM2, GPC3, HABP2, HGF, HGFAC, HHIP, HPX, IGF1, IGF2, IGFALS, IGFBP3, INHBE, LAMC1, LPA, LUM, MASP1, MBL2, MMP12, MXRA5, OIT3, PAMR1, PLG, PRG4, PZP, REG3A, RSPO3, S100A8, S100P, SERPINA4, SERPINA5, SERPINA7, SERPINB9, SERPINE1, SERPINF2, SERPINI1, SPARCL1, SPP1, SRPX, SULF2, THBS1, THBS4

Column: HEP4-5-1571-s001.docx-3-Gene
Caption: available transcriptomic profiles and/or clinical information from HBV‐related HCC or liver fibrosis (Supporting Table **S1**)  Supplementary Material  Click here for additional data file
Genes (19): ADAMTS13, ANGPTL6, BMPER, CCL2, CCN1, CLEC1B, CLEC4G, CLEC4M, COLEC10, CRHBP, CXCL12, DCN, DPT, ECM1, FBLN5, FCN2, FCN3, OIT3, PAMR1

Column: HEP4-5-1571-s001.docx-5-Unnamed_0
Caption: available transcriptomic profiles and/or clinical information from HBV‐related HCC or liver fibrosis (Supporting Table **S1**)  Supplementary Material  Click here for additional data file
Genes (7): F9, HGFAC, HPX, IGFALS, PLG, SERPINA7, SERPINF2
